Paper: PMC8169137
Source: Rummagene, which extracts columns of genes from supplementary tables. Genes are given as human symbols even where the study used another organism, and not in the table's order.

Column: JMedLife-14-243.nxml--Symbol; JMedLife-14-243.nxml--Gene_Symbol
Caption: and UCN did not change in this group of patients, as was shown in **Table 3**  Differential expression of mRNA neuropeptides and receptor pathway-focused genes in patients with different thyroid pathologiesPatients with postoperative hypothyroidism (Group 1)Fold RegulationCCKARCRHGRPRHCRTMC2RNPFFNPFFR2NPYNPY1RNPY2RNTSR1PNOCNPY4RTACR1UCN
Genes (15): CCKAR CRH GRPR HCRT MC2R NPFF NPFFR2 NPY NPY1R NPY2R NPY4R NTSR1 PNOC TACR1 UCN
